Paper: PMC5478328
Source: Rummagene, which extracts columns of genes from supplementary tables. Genes are given as human symbols even where the study used another organism, and not in the table's order.

Column: medi-96-e7144-s001.docx-0-Target_ID
Caption: Supplemental Digital Content
Genes (84): ADAMTS13, AGTR1, ANG, ANGPT1, C1QA, C1QB, C1QC, C1R, C1S, C2, C3, C3AR1, C4A, C4B, C4BPA, C4BPB, C5, C5AR1, C5AR2, C6, C7, C8A, C8B, C8G, C9, CD209, CD48, CD55, CD59, CD93, CFB, CFD, CFH, CFHR1, CFHR2, CFHR3, CFHR4, CFHR5, CFP, CLU, CPN1, CR1, CR2, CRP, CSF3, CXCL8, DGKE, ENG, F3, FCN1, FCN2, FCN3, FGF1, FGF2, FLT1, GP1BA, GP1BB, GP5, GP6, GP9, ITGA2B, ITGAM, ITGAX, ITGB2, ITGB3, MASP1, MASP2, MBL2, PDGFB, PF4, PGF, PLG, PROC, PROS1, SERPING1, TGFA, TGFB1, THBD, TNF, TYMP, VEGFA, VSIG4, VTN, VWF
